Source: Rummagene, which extracts columns of genes from supplementary tables. Genes are given as human symbols even where the study used another organism, and not in the table's order.

Genes (10): KLK6, RGMA, NRP1, NHS, TRIM56, TNS1, UACA, PTCD3, P4HA3, CYTL1
Column: 12935_2019_Article_1056.nxml--Gene_symbol
Caption: from TCGA into training and validation datasets, which were labeled as TCGA-training (n = 2**1**)  The top-ten prognostic genes ranked by random-forest-based importanceKLK6RGMATNS1P4HA3UACACYTL1PTCD3TRIM56NRP1NHS

Paper: PMC6916460
